Gene lists read by software from the paper's tables and supplementary files (Rummagene). Names were converted to human gene symbols, whatever the organism studied; row order is not kept.

Genes (748): A2M AAK1 ABI2 ABLIM1 ACBD6 ACOT13 ACTN4 ACVRL1 ADAM15 ADAMTS4 ADAMTS6 ADCY4 ADD1 ADD3 ADGRA2 ADGRF5 ADGRG6 ADNP AHNAK AHNAK2 AHR AKAP12 AKAP8 ALDH6A1 AMOTL1 ANAPC16 ANAPC5 ANKIB1 ANKRD29 ANXA1 AP3D1 APH1A APLNR APLP2 APOD APOL6 APP AQP1 ARHGAP23 ARHGAP29 ARHGEF12 ARHGEF7 ARID4A ARIH1 ARL16 ARL2BP ARL5B ARMCX3 ASGR1 ASPH ATF3 ATF4 ATF6 ATP11A ATP1A1 ATP2B4 ATP2C1 ATP5F1E ATP5MC2 ATP5PO ATP6AP2 ATP6V0B ATP6V1D B4GALT5 BAG5 BANF1 BCAP31 BCAS2 BCR BMP4 BMPR2 BNIP2 BPNT2 BRD10 BRWD1 BST2 C11orf96 C1orf35 C1orf54 C2CD4B C6orf89 C7 CALCRL CALHM2 CALU CAPNS1 CASKIN2 CASP4 CAV1 CAV2 CAVIN1 CAVIN3 CCDC85B CCDC90B CCL2 CCM2 CCN2 CCND1 CCNL1 CD14 CD151 CD300LG CD36 CD59 CD81 CD9 CD93 CDH13 CDH5 CDK6 CDKN1A CELF1 CEP170 CFH CFL2 CHCHD1 CHIC2 CHKA CHMP2B CHTOP CITED2 CKAP4 CLCN3 CLDN5 CLEC14A CLEC2B CLEC3B CLIC4 CLTC CLU CMC2 CMIP COL15A1 COL18A1 COL1A2 COL21A1 COL4A1 COL8A1 COMMD6 COPS2 COPS9 COTL1 COX11 COX7A1 CRIM1 CRY1 CSNK2A2 CST3 CTDSP2 CUEDC2 CXCL12 CXCL2 CXCL8 CYB5D2 CYB5R3 CYBA CYCS CYFIP1 CYTH2 DAB2 DCTPP1 DCUN1D3 DDX18 DDX60 DENND4A DEPP1 DGKH DHRS4L2 DHX29 DNAJA1 DNAJA4 DNAJB14 DNAJB6 DNAJC2 DNASE1L3 DNTTIP2 DOCK9 DPH3 DPP8 DST DTYMK DUSP11 DUSP2 DVL2 DYNC1H1 ECE1 EDN1 EDNRB EEF1B2 EFCAB14 EFNB2 EHD2 EIF1 EIF1B EIF2S3 EIF3A EIF3B EIF3I EIF3L EIF4E EIF4EBP2 EIF4G1 EIF5 ELF1 ELF2 ELN ELOB EMCN EMP1 ENDOD1 ENG ENPP2 EPAS1 EPHX1 EPM2AIP1 EPRS1 ESAM ESYT2 ETF1 ETFA ETFB ETHE1 EVL EWSR1 EXOSC10 EXOSC8 F2R F2RL3 FAM133B FAM177A1 FAT4 FAU FBLN2 FBN1 FBXO22 FBXO34 FEZ2 FGD5 FLNA FLT1 FMNL3 FN1 FNIP2 FOXC1 FOXN2 FOXN3 FOXO3 FRMD4A FRMD4B FSTL1 FTH1 FTL FTSJ3 FUNDC2 FUS FZD4 G3BP1 GADD45A GADD45B GANAB GAS6 GASK1B GATAD1 GGNBP2 GIMAP7 GJA4 GJA5 GKAP1 GLUL GNAI2 GNAQ GNB1 GNG11 GNS GOLGA7 GOLGA8A GOLGA8B GPATCH2 GPIHBP1 GPN3 GPR146 GSDMD GSN GTF2H5 GTF3A GUCY1A1 H1-0 H2AJ H6PD HACD3 HBA1 HBA2 HBB HBEGF HEG1 HEY1 HGSNAT HIPK1 HLA-A HLA-B HLA-C HLA-DRB1 HLA-DRB5 HLA-E HNRNPH1 HNRNPM HNRNPU HOMER3 HPCAL1 HPRT1 HSD17B12 HSP90AA1 HSPD1 HSPE1 HSPG2 HTRA1 HYAL2 ICAM2 IFI16 IFI44 IFNAR1 IFRD2 IGF2R IGFBP2 IGFBP3 IGFBP4 IL6ST ING3 INSR INTS6 IP6K2 IRF1 IRF2BP2 ITGA1 ITGA6 ITGA9 ITM2A ITM2B ITPR2 ITSN2 JAG1 JAM2 JCAD JUND KAT6A KCNN3 KCTD12 KDM6B KDR KDSR KIAA1671 KIDINS220 KLF6 KLF8 KLHL20 KPNA5 KPNB1 LAMA4 LAMB1 LAMC1 LAMTOR1 LAPTM4B LATS2 LBR LDHA LEPR LEPROT LIFR LIMA1 LIMS2 LMAN1 LMO2 LPP LRRC58 LSM3 LTBP4 LUC7L LY96 LYN LZIC M6PR MAFB MAFF MAP1LC3B MAP3K1 MAP3K13 MAP4K4 MAT2B MATN2 MBD4 MCAM MCFD2 MCL1 MDK MED1 MESD MET METTL5 MGAT1 MGP MIB1 MIMS1 MINDY2 MITD1 MLEC MLF1 MMP2 MMRN1 MMRN2 MOCS2 MPDZ MPRIP MPZL2 MRRF MT1E MT2A MTDH MTUS1 MXD4 MYCT1 MYH10 MYH9 MYLIP MYO5C MZT2A NABP1 NACA NADSYN1 NAMPT NASP NAV1 NAV3 NBAS NBL1 NCKAP1 NCOA4 NCOA7 NDUFA3 NDUFB4 NECAP2 NEURL1B NFE2L1 NFE2L2 NFIB NFIC NFIL3 NFKBIA NHERF2 NHLRC2 NIBAN1 NID1 NOL4L NOLC1 NOP56 NOP58 NOTCH1 NOTCH4 NPNT NR2F1 NR2F2 NR3C1 NR4A1 NSA2 NSUN6 NT5DC1 NUCLEOLIN NUMA1 ODR4 OLFML2A OSMR OXR1 OXSR1 PALM2AKAP2 PAM PAPOLA PCDH12 PCDH17 PCF11 PCMTD1 PCSK5 PDE8A PDLIM1 PDLIM5 PEAK1 PECAM1 PEX2 PFN1 PGGT1B PGK1 PGM5 PHACTR4 PHF3 PHIP PHLDB2 PIK3R1 PIK3R3 PIM1 PIP4K2A PKIG PKP4 PLAAT4 PLAT PLCG1 PLD3 PLEC PLEKHA1 PLEKHO1 PLIN2 PLK3 PLPP1 PLPP3 PLS3 PLSCR1 PLVAP PNP PODXL PON2 PPA1 PPIB PPM1D PPM1G PPP1R10 PPP1R12A PPP1R14A PPP1R15B PPP3CA PPP4C PPP4R3A PPP5C PRDX1 PRDX6 PREX2 PRKAA1 PRKAR1A PRKAR2A PRKCSH PSAP PSMC3 PSMD1 PSMD5 PTMA PTPN12 PTPN14 PTPRB PWP1 PXN RAB4A RAB7A RAB9A RABAC1 RABGAP1L RALA RANBP2 RASIP1 RBMS1 RBMS2 RCAN1 REL RERE RGS3 RNASE1 RND1 ROCK1 ROCK2 ROMO1 RRAS RSF1 RSL24D1 RTL8C S100A10 S100A11 S100A4 S1PR1 SAMHD1 SAT2 SBF2 SDF4 SDHD SEC11A SEL1L SELE SELENOM SELENON SEMA3G SEMA6B SERINC3 SERTAD1 SESN3 SESTD1 SET SETD5 SFPQ SGK1 SGSM2 SH3BGRL3 SH3BP5 SH3D19 SH3GLB1 SHC1 SHE SHROOM4 SLC12A6 SLC20A1 SLC25A5 SLC39A7 SLC3A2 SLC41A1 SLC41A3 SLC66A2 SLC6A6 SLFN5 SLK SMAD5 SMAD9 SMAP2 SMIM15 SMIM26 SNRK SNX14 SOD2 SORBS2 SPARCL1 SPRY4 SPSB3 SPTAN1 SPTBN1 SPTLC2 SRFBP1 SRGAP1 SRGN SRRM2 SRSF10 SRSF3 SRSF6 ST8SIA4 STIM2 STING1 STMP1 SUMO1 SUN2 SURF4 SYNJ2 SYNPO SYPL1 SYT11 TACC1 TAF2 TAGLN TALDO1 TBC1D22A TBCA TCAF1 TCF4 TCIRG1 TCN2 TEK TERF2IP TFF3 TFPI TGFBR2 TGFBR3 TGM2 THBD THSD7A TIE1 TIMP2 TIMP3 TINF2 TJP1 TM4SF18 TM7SF3 TM9SF2 TM9SF3 TMED10 TMEM14B TMEM179B TMEM181 TMEM205 TMEM223 TMEM245 TMEM47 TMEM70 TNFRSF1A TNFRSF1B TNFSF10 TNKS2 TNPO1 TNS2 TOP1 TPM2 TPRKB TPT1 TRAM1 TRIM56 TRIOBP TRIP11 TRMT61B TSPAN13 TSPAN18 TSPAN9 TSPO TSPYL2 TTC17 TTC21B TUBA1B TUBB4B TXN TXNIP UBA52 UBB UBC UBE2D3 UBE2L3 UBN2 UBXN2A UHMK1 USF2 USP22 USP34 USP36 UTRN VCAN VEGFB VEGFC VMP1 VPS13C VPS28 VPS51 VWF WARS1 WDFY1 WWTR1 YPEL2 YWHAE YY1AP1 ZBED11 ZBTB21 ZBTB38 ZC3H6 ZC3H7B ZCCHC24 ZFHX3 ZNF146 ZNF22 ZNF26 ZNF544 ZNRF1 ZYG11B
Column: 12891_2024_8267_MOESM1_ESM.csv--Unnamed_0; 12891_2024_8267_MOESM1_ESM.csv--q

Genes (970): A2M A4GALT AASS ABCD4 ABCG2 ABHD5 ABL2 ACACB ACIN1 ACKR1 ACKR3 ACKR5 ACSL3 ACTN1 ADAMTS1 ADAMTS4 ADAMTS5 ADAMTS9 ADD1 ADGRF5 ADGRG1 ADGRG6 ADGRL4 ADIRF ADM AFAP1L2 AFDN AFF1 AKAP11 AKAP13 AKAP9 AKR1C3 ALDH9A1 ALKBH7 AMD1 ANAPC16 ANGPT2 ANGPTL4 ANKRD29 ANKRD36C ANXA1 ANXA2 AOC3 AP1S2 AP2B1 APBB2 APC APEX1 APLNR APOD APOE APOLD1 APP APPL1 AQP1 ARGLU1 ARHGAP18 ARHGAP29 ARHGEF3 ARID4B ARID5A ARL15 ARL4C ARPC1B ARPC5L ARRDC2 ASAP2 ASH1L ASXL1 ATF3 ATF4 ATOH8 ATOX1 ATP13A3 ATP1A1 ATP1B3 ATP5F1E ATP5ME ATP5MK ATP6AP2 ATP6V1G1 ATP8A1 ATXN2 BAG3 BAX BAZ1A BAZ2B BBC3 BCAP31 BCAR1 BCL3 BCL6 BCLAF1 BEND7 BEX4 BGN BHLHE40 BIRC3 BMP2K BMP4 BOD1L1 BPTF BRD7 BST2 BTG2 BTNL9 C11orf96 C1QBP C1orf54 C2CD4B C5orf24 C7 CA4 CALCOCO2 CALR CARD8 CARHSP1 CAT CAV1 CAV2 CAVIN2 CAVIN3 CBLB CBX1 CCDC80 CCDC88A CCL14 CCL2 CCL20 CCL3 CCL3L1 CCL4 CCL4L2 CCL5 CCN1 CCN2 CCN3 CCND1 CCNL1 CCNL2 CD14 CD151 CD300LG CD36 CD44 CD46 CD52 CD59 CD74 CD81 CD83 CD93 CD99 CDC42EP3 CDC42EP4 CDH13 CDK13 CDK2AP1 CDKN1A CDKN1B CDKN1C CDV3 CEBPD CEMIP2 CEP68 CEP85L CERT1 CFAP36 CFH CHIC2 CHM CHMP5 CHORDC1 CHRM3 CLDN5 CLEC14A CLEC2B CLEC3B CLIC3 CLTC CLU CNKSR3 CNN3 COL11A1 COL15A1 COL1A1 COL1A2 COL21A1 COL2A1 COL3A1 COL4A1 COL4A2 COL6A3 COL8A1 COMP COMT COPZ2 COTL1 COX17 COX6C COX7A1 COX7A2 COX7C CPE CPLX1 CPXM2 CREB5 CRHBP CRTAC1 CRYBG3 CSNK1A1 CSNK2A2 CSRNP1 CST3 CTHRC1 CTR9 CTSB CTSC CTSD CTSK CTSZ CTTNBP2 CWF19L2 CX3CL1 CXCL12 CXCL2 CXCL3 CXCL8 CXXC5 CYBA CYP1B1 DCN DDIT4 DDX17 DDX18 DDX21 DDX39B DDX3X DDX3Y DDX5 DDX6 DEPP1 DGKE DHRS3 DIS3 DLC1 DLL1 DMTF1 DNAJA1 DNAJB1 DNAJC21 DNASE1L3 DPYSL2 DSG2 DST DUSP1 DUSP23 DUSP4 DUSP6 DYNC1I2 DYNC2I1 ECRG4 EDN1 EDNRB EEF1D EEF2 EFHD2 EFNA1 EFNB2 EGFL7 EGLN3 EGR2 EGR3 EHD1 EIF1 EIF1AX EIF1AY EIF2S2 EIF3J EIF4A3 EIF4B EIF4E EIF4EBP2 EIF5 EIF5A ELK3 ELK4 ELN EMCN EMP1 EMP3 ENAH ENO1 EPAS1 EPS15 ERAP2 ESAM ETS1 EZR F2RL3 F3 F8 FABP4 FABP5 FAM13C FAM167B FAM177A1 FAM89B FAT4 FBLN2 FBN1 FBXO31 FBXO34 FCGRT FDPS FGFBP2 FHL1 FILIP1 FKBP1A FKBP5 FLRT2 FLT1 FMO2 FN1 FNDC3A FOS FOSB FOSL1 FOXC1 FRYL FTH1 FTL FUS FXYD6 FZD4 G0S2 GABRB2 GADD45A GADD45B GALNT1 GALNT15 GAPDH GAS6 GASK1B GATA2 GBP4 GCC2 GIMAP1 GIMAP4 GIMAP7 GIMAP8 GJA1 GJA4 GJA5 GLA GNAI2 GNAI3 GNAS GNG12 GNLY GPATCH2L GPBP1 GPIHBP1 GPM6A GPR146 GPR183 GSN GSTK1 GSTO1 GSTP1 GUCY1A1 GUK1 H3-3A H4C3 HBEGF HCST HECW2 HERPUD1 HES1 HEXA HEY1 HHEX HIF1A HIF3A HIPK3 HIVEP2 HMGA1 HMGN2 HMOX1 HNRNPA1 HNRNPA2B1 HNRNPU HOOK3 HOXB3 HP1BP3 HRCT1 HSP90AA1 HSP90B1 HSPA1A HSPA1B HSPA5 HSPA6 HSPA8 HSPB1 HSPH1 HTRA1 IARS2 IBSP ICAM1 ICAM2 ID1 ID2 ID3 IDI1 IER2 IER3 IER5 IER5L IFI27 IFI6 IFITM1 IFITM3 IFNAR1 IFNGR1 IFNGR2 IFRD1 IGF2 IGFBP2 IGFBP3 IGFBP5 IL1B IL1R1 IL33 IL3RA IL6ST IL7R IMMT INSIG1 INSR INTS6 IRAK3 IRF1 ISG15 ISG20 ITGA1 ITGA2 ITGA6 ITGB1 ITPRIP JAG2 JAM2 JAM3 JMJD1C JUN JUNB JUND KBTBD2 KCNN3 KCTD12 KDM5D KDM6B KLF10 KLF11 KLF2 KLF4 KLF6 KLF7 KLHL21 KRTCAP2 KTN1 LAMA4 LAPTM4A LBR LCP1 LDB2 LDHA LDLR LEPR LGALS1 LGALS3 LIFR LIMCH1 LIN7C LITAF LMNA LPAR6 LPCAT2 LRG1 LRRC75A LRRFIP1 LSM6 LTBP4 LTC4S LUC7L3 LUM LYST LYZ MACF1 MAF MAFB MAFF MALL MANF MAP1B MAP1LC3B MAP2K3 MAP3K8 MAP4 MARCKS MARCKSL1 MAST4 MATN2 MBD2 MBNL2 MCF2L MCTP1 MDFIC MDM4 MECOM MEDAG MEF2C MEOX1 MET METRNL MFGE8 MGP MGST2 MIDN MINDY2 MIS18BP1 MMADHC MMP1 MMP28 MMP9 MMRN1 MMRN2 MRAS MRPL33 MRTFB MSN MSRB3 MT1E MT1M MT2A MTPN MTUS1 MXRA7 MYC MYH10 MYL9 MYO10 MYRIP N4BP2L2 NAA38 NARS1 NBDY NDRG1 NDUFA13 NDUFA3 NDUFB1 NDUFS5 NECTIN2 NEDD9 NEU1 NFATC2 NFKBIA NFKBIZ NHERF2 NICOL1 NKG7 NKTR NME1 NNMT NOLC1 NOS3 NOSTRIN NOTCH4 NPC2 NPNT NPTN NR1D1 NR1D2 NR2F1 NR2F2 NR4A1 NR4A2 NRARP NRN1 NRP1 NRP2 NSUN6 NUAK1 NUCB2 NUFIP2 NUPR1 OAF OLFM1 OTUD4 P4HB PAIP2 PALM2AKAP2 PCDH17 PCF11 PCMTD1 PCSK5 PDCD5 PDGFD PDK4 PDLIM1 PDLIM4 PER3 PET100 PFDN2 PFKFB3 PGF PHF20L1 PHF3 PHLDA1 PHPT1 PIEZO1 PIEZO2 PIK3C2A PIK3R3 PIM3 PITPNC1 PJA2 PKIG PKM PKN2 PLAT PLAU PLAUR PLCXD3 PLEKHO1 PLEKHO2 PLIN2 PLK2 PLK3 PLPP1 PLVAP PLXDC2 PLXND1 PMP22 PNP PNPLA2 PNRC1 PODXL POLR2L POMP PPA1 PPARG PPDPF PPP1CB PPP1R10 PPP1R14A PPP1R15A PPP1R16B PRCP PRDM1 PRDX5 PREX2 PRKAR1A PRMT1 PRMT2 PRNP PRP4K PRSS23 PSAP PSIP1 PSMA2 PSMD12 PSMD13 PTGDS PTGS2 PTMA PTPRB PTPRC PTPRE PTPRG RAB13 RAB3C RAB5A RAI14 RALGAPA1 RAMP3 RAN RAP1B RAP2A RASSF9 RBM3 RBMS3 RBP7 RC3H2 RCAN1 RDX REL RELB RESF1 REV3L RFK RFLNB RGCC RGS16 RGS2 RHEB RHOJ RNASE1 RND1 RNF115 RNF145 RNH1 ROBO1 ROCK1 RORA RPL10 RPL12 RPL13 RPL18A RPL23 RPL27A RPL29 RPL31 RPL34 RPL35 RPL36 RPL36A RPL36AL RPL37 RPL37A RPL38 RPL39 RPL4 RPL41 RPLP0 RPLP2 RPN1 RPS11 RPS12 RPS17 RPS19 RPS20 RPS21 RPS24 RPS25 RPS26 RPS27 RPS27L RPS28 RPS29 RPS4X RPS4Y1 RRP12 RSRP1 RUFY3 S100A10 S100A11 S100A4 S100A6 S1PR1 SAMD9L SAT1 SAV1 SBNO2 SCAMP1 SCARB2 SCRG1 SDE2 SDHD SEC14L1 SEC61G SEC62 SECISBP2 SELE SELENOM SELENOP SELENOS SELP SEM1 SEMA3G SEMA6A SEPTIN7 SEPTIN9 SERINC5 SERPINE1 SERPINE2 SERTAD1 SERTAD3 SETX SH3BGRL2 SH3BGRL3 SH3BP5 SH3D19 SHE SHPRH SIRAL2 SKIL SLC12A2 SLC20A1 SLC25A6 SLC2A3 SLC38A2 SLC39A10 SLC3A2 SLC40A1 SLC4A7 SLC6A6 SLCO2A1 SLCO3A1 SLFN5 SMAD7 SMAP2 SMARCA2 SMCHD1 SNAI1 SNCG SNED1 SNRK SNRPB SNRPF SNRPG SOCS2 SOCS3 SOD2 SON SORBS2 SOS1 SOX18 SOX4 SOX7 SPAG9 SPARC SPARCL1 SPATS2L SPHK1 SPNS2 SPP1 SPPL2A SPRY1 SPRY2 SPSB1 SPTLC2 SQSTM1 SRGN SRI SRP14 SRRM2 SRSF1 SRSF3 SRSF5 SRSF9 SSH1 ST6GALNAC3 STAB1 STAT3 STC1 STK17A STXBP3 SYNE1 SYNE2 SYNJ2 SYPL1 SYT11 TACC1 TACSTD2 TAF11 TAGLN TAMALIN TAPBP TBC1D15 TBC1D4 TCF15 TCF4 TCN2 TEK TESC TFF3 TFPI TGFBR2 TGFBR3 TGM2 THBD THBS1 THSD1 THSD7A TIFA TIMP1 TIMP2 TIMP3 TIMP4 TIPARP TJP1 TLN1 TM4SF1 TM4SF18 TMA7 TMBIM6 TMCC3 TMED10 TMEM204 TMEM47 TMEM70 TMEM88 TMSB10 TMT1A TNFAIP3 TNFAIP8 TNFRSF10B TNFRSF10D TNFRSF1B TNFSF10 TNRC6C TNS2 TOMM5 TPM1 TPRKB TRA2B TRIB1 TRIM47 TSC22D1 TSC22D2 TSC22D3 TSPAN13 TSPAN4 TSPAN5 TSPAN7 TUBA1A TUBB4B TUG1 TUSC3 TUT4 TXNIP TYROBP UAP1 UBB UBC UBE2L6 UBE2M UBE2R2 UBN2 UBR3 UPP1 UQCR11 UQCRB USP34 USP9Y UTRN UXT VCAM1 VCAN VGLL4 VIM VMP1 VPS13C VPS35 WSB1 XAF1 YPEL2 YWHAG YWHAH ZBTB16 ZC3H12A ZCCHC24 ZFAND5 ZFP36 ZFP36L1 ZFP36L2 ZFYVE16 ZKSCAN1 ZNF267 ZNF704
Column: 12891_2024_8267_MOESM2_ESM.csv--q; 12891_2024_8267_MOESM2_ESM.csv--gene

Paper: PMC11800532
